Gene lists read by software from the paper's tables and supplementary files (Rummagene). Names were converted to human gene symbols, whatever the organism studied; row order is not kept.

Genes (1185): GDPD2, SLC37A2, ASB13, ZUP1, NKAIN3, HMGA1, GNGT2, DDIT3, GPR162, HPSE, QSOX1, HSPA5, SELL, LRRC4, CD69, UBD, GEM, CH25H, AUNIP, GLIPR2, PLEK, APOBEC1, PDE10A, SLC11A1, JADE2, SNX18, RIPK3, CYRIB, UHRF1, RRS1, ADGRD1, GJB5, PLA1A, SLC16A10, ARC, LNPEP, NUAK2, ARSI, GAS2L3, HAS2, PLEKHO2, SASS6, ALDH18A1, AZI2, ITGA5, LIPG, IL20RB, MTMR7, TDRD7, BASP1, CLDN4, RNF114, C19orf33, SMPDL3B, MTOR, ARHGAP30, HBEGF, TLR7, LAG3, C12orf75, THBS4, CD86, SAA4, MYC, CMTR1, FYB1, SLA2, NLRP1, DMBT1, MC3R, BID, SPATS2L, PARP12, ATF3, LAP3, SLC6A12, SLC26A4, GDF15, KRT84, MEIOB, PTPRO, GDA, ALDH1L2, SLC16A6, CRYBB1, BHLHE22, FFAR2, ADAMTS9, SLC2A6, PDYN, MUC5B, DOK2, IL13RA1, MEFV, ADAP2, DHFR, XAF1, C1QA, SAMD9L, B3GNT3, TACSTD2, DAPP1, HCK, DIO3, VAV1, RAB20, ARID5A, PIWIL2, CDK1, TANK, FOXS1, DUSP2, PARP11, TRIB1, C5AR1, CAMK2D, TFEC, DCP2, CITED4, KCNAB1, RGS8, RBM3, KNOP1, TUT7, TINAGL1, UNC13A, PPFIA3, TIMELESS, PPP1R14D, SAP30, IL2RA, OGFR, TBC1D1, TCF23, SMOX, SNX20, ING5, CEBPD, RNF4, TRIM25, CTSC, PIK3R5, STAT1, RGS16, RAD51, CEBPB, PDSS1, EGFR, EGR2, TNFAIP2, RNF213, DAXX, FAM3B, TNFRSF11A, MDK, SERPINB9, RRBP1, PLA2G7, CCNYL1, VCAM1, CDKN1A, CSTB, TDRD12, PSAT1, TGM2, MRPS18B, CENPM, C19orf12, NAA20, IMP4, BCAM, AMBP, RHBDL2, TBC1D2, PSME2, NCF4, TIMP4, STC2, PIM1, FTSJ3, GPR65, CTSS, GFPT2, NUS1, NFKBIZ, FAP, GZMB, SOD2, PTPN2, LY86, SLC29A3, LRR1, TLR1, TRPM2, TREX1, MYRIP, KRT13, CTSG, FLNC, TTC22, ADAMTS3, RNF148, VMP1, IL1B, CXCL13, UBE2L3, DNASE1L3, ADAMTS6, KPNA3, RND1, UBE2L6, CCL2, CDA, OLIG3, GNG12, JAML, IKZF4, GCA, LPCAT2, TMEM128, NT5C3A, PLA2G4C, RELB, PLEKHG4, RGCC, BIRC2, TCIRG1, CXCR3, RIPK2, IL15, APAF1, KYNU, CTPS1, UNC93B1, NOP58, OGFRL1, S100A8, PLOD3, SLC49A3, TRIM6, PTPN22, INHBA, H1-1, IGF2BP3, PARP14, GINS1, NLGN2, RHOV, EPPK1, MARCHF5, GATM, RUNX3, CD244, HIF1A, PNO1, SPPL2A, NFAM1, PDE2A, UCHL3, NAA25, TUBB3, GK, CRB3, PITPNM2, PIGN, MAFF, SPTLC2, XPO5, ARG2, IL10RA, PACSIN1, GLA, VCAN, MELK, GZMK, PAX9, NPBWR1, MT2A, STEAP1, DSE, COA5, IGDCC3, LGMN, MS4A7, LYVE1, SPRYD7, CARHSP1, CYP7B1, CFB, GPR83, MMP13, C20orf141, GPHA2, FCER1G, RNASE2, CREB5, JUNB, RELT, ATP10A, ERCC6L, IL1R2, IRF7, COQ10B, RIPK1, NRG1, SLC25A22, MAGOHB, GPR15, CA13, CYBB, ASCC3, PLEKHS1, SLC7A2, SMPD3, H3C1, PRR15L, SPX, ROR2, NINJ2, PKIB, OASL, APOBEC3H, IL5, TNIP3, AMPD3, CRK, NLRC3, PRM1, RSBN1L, MKRN2OS, LTF, KIAA0513, SPHK1, CCDC86, AIDA, GPR171, GLS, EIF2AK2, HK2, HSH2D, CA7, TNFRSF18, ITGAM, DHRS9, SLFN5, B4GALT5, TNFRSF9, SCIMP, LACC1, CLEC4E, PLAUR, MARCO, CALCR, ADM, TASL, GADD45G, SHISA5, SMOC2, ZNF593, ISG15, EIF4A1, CSRNP1, TNNT3, MEDAG, OAS3, MAJIN, TMEM106A, CREB3L1, IFIH1, YKT6, MTHFD2, IRF5, TNNI1, IRF1, DNAJC5, EFR3B, GCH1, DPEP3, GZMA, SMC1B, RUNDC3B, TMEM252, TRMT61A, HAT1, CREM, SLC32A1, EVI2A, ERICH3, TRIM15, CGN, CALCA, ALDH1A3, CD72, BST1, FKBP14, TENT5A, FNDC3A, MYOM1, PMVK, GARS1, SNX10, DLL1, EIF2S2, CEMIP, MUC5AC, ORM1, LHFPL2, RBFOX3, CD52, SLC36A3, AMIGO3, GNA13, NFKB2, C1orf116, DCLRE1C, MUC4, AHNAK, LONRF3, TENT5B, FANCA, RMP64, IL13, CCL19, LST1, LIPE, ARRDC4, LPAR1, COL22A1, XDH, NCAM1, FTHL17, PSAPL1, FPR2, THBS1, RNASE10, FOS, IFITM5, UBA7, FGD4, KCNE4, STAT2, RASD1, ENC1, BTBD16, SPRED3, CUTC, TAPBPL, TECTB, CYFIP2, GLOD5, PNPLA5, PLIN2, CCK, TRIM69, PLEKHA4, SLPI, BATF2, PML, CORO2A, SCO1, STEAP2, SUSD6, CD40, LRG1, COL3A1, WDFY1, PAK3, FGL1, SDAD1, TAP2, BZW1, SLCO4A1, AOAH, RTP4, PLEKHN1, ERAP1, EEF1E1, PLK3, GP2, PTPRZ1, TUBB6, SFN, HIF3A, NUP43, TPX2, AEN, AARS1, RARS1, SELPLG, ITGB6, OSMR, P2RY13, IL1RN, HSPA1A, MITD1, UPP1, AUH, NAV3, NINJ1, HHIPL1, CCL5, IDO1, TNF, INSL6, EYA4, EDN2, RHOU, IKBKE, P2RY14, GPR176, ENPP4, S100A10, METRNL, SERPINB2, ACP2, GZMH, CHMP4B, GRAP2, MCOLN2, IFRD1, TNFSF9, SH3BP2, GOSR2, ABTB2, PDCD1, LORICRIN, NIPA2, TMEM108, PDGFRL, FUT2, NPY, PTPN6, KRT8, C1QC, OSM, RPF2, TMEM67, BATF, FKBP5, LHX2, STK38L, FBXO15, IGF2BP2, TOR1AIP2, PROCR, GCKR, PSTPIP1, KLK1, IL12RB1, CYTH4, EPHA2, RASA4B, LYPD8, CABYR, PDCD1LG2, FAM241A, CRIPTO, RRP12, NFIL3, CHRNA7, PCGF5, FGG, CASP8, LGALS3, FABP7, MRAP, FBP2, SOCS3, GPR33, CD14, TIGAR, BPIFB6, CLEC4D, PSMB8, DPPA3, RRAS2, CST7, EGR4, TNFRSF1B, FCAMR, TOR3A, PPM1N, IL2RB, AURKA, FAM3D, CAVIN3, TMEM219, HELZ2, ADAMTS2, POU3F1, SAT1, STRA8, PROK2, DUSP28, CD274, KLRK1, FPR1, F10, COX18, SPI1, MMP19, NFKBIA, BST2, MCL1, CD84, ANGPTL3, MARK1, TMEM37, LTBP1, CLN8, HAP1, BMAL1, FOXL2, SOCS1, SCAMP5, BAK1, PTPN14, AGR2, TLR2, USP25, ADAR, EGR1, MS4A8, TTC39B, ADAMTS15, NUMA1, CYSLTR2, DDX21, PLAU, ZMYND15, RMDN3, NOC4L, APOL6, DCK, MX1, ADORA2A, LCP2, IFNG, SLC2A1, CD180, H3-3B, ZBP1, CCNE1, ADAP1, TAP1, STING1, SCT, CYP51A1, SOX9, UPK3BL2, ADAMTS4, PDK4, CD33, FBXL5, KIF5C, LRP8, CHIT1, GPR88, MAD2L2, USP18, CRB2, LOX, CDS1, IGSF11, SETDB2, NTS, FGL2, MORC1, SBNO2, TMEM140, CLCA1, COL4A1, TRAFD1, IL10, ADRA1B, IL7R, TMEM171, ASPRV1, SDC3, TUBA8, CCN5, ZCCHC2, LPXN, UBE3D, TMA16, TNFRSF12A, CFAP184, ARSJ, CRYBG1, HAVCR2, LITAF, SLC17A6, PTGS1, PLD4, SMG7, PTGIR, PLAC8, VPS33A, SLC7A1, CD80, IFNB1, MSR1, RAP2B, FABP4, CCDC25, GFI1B, HPX, SPMIP7, GBGT1, TTC39C, SNRPA, CDH3, ADGRE1, CACNB4, GAB2, SLC7A5, KRT18, CHL1, SFRP1, RASGEF1B, P2RY12, TICRR, TACR1, NPPB, NCF2, BCL3, ARMCX4, OSR1, IL31RA, MYD88, RAB32, PDPN, NAMPT, ARL11, GOT1, NEK6, RHCG, TTYH1, PSMD14, TRIM26, CCN2, ACKR1, CCL22, MAP3K6, STT3B, PLXNA2, SLC25A25, PCDH10, HCLS1, IQCE, COA7, MVP, AIF1, SLC39A14, AREL1, CRYBA4, RBM43, MPZL2, RAB8B, SAMHD1, CLIC4, MLKL, CABLES1, TMPRSS3, LGALS9, S100A14, MTHFR, TOR1AIP1, FCGR1A, HAND2, IFIT2, IGSF6, NOD2, CLEC5A, MARCHF3, NFKBIE, SLC6A14, IL23R, EPGN, MCM10, NOCT, FGF23, PLAT, TMC5, LY75, CMPK2, ZFP36, FRMD5, SGK2, NUB1, CD200R1, TNIP1, BCL2L15, IFI27L2, C3AR1, RNF121, JPH3, WARS1, FNDC7, STARD5, APOF, ETV6, MCEMP1, GTSF1, MAB21L3, GTSF1L, PTAFR, SDC4, LAT2, PNP, RALGPS1, DRD4, MORC3, NKG7, TRIM16, ERFE, ABHD8, TNFSF8, SLAMF9, CXCL16, PDE7B, BCAT1, HMGCR, IL1A, SLC7A8, ZNF536, QPCTL, GINS2, N4BP1, RIOK3, NXF3, UTF1, IL6, PCDH7, H1-6, SPDL1, EFCAB11, ACOD1, GOLPH3, SLC31A2, GPR37L1, DDX39A, TRIM14, CSF3, NRIP3, CXCL9, SLC23A3, ADGRB1, HSPB6, MISP, PTX3, TAPBP, MICALL1, SP100, TNC, CCRL2, IL24, ASS1, INO80C, MMP14, CCDC33, CD47, TNFRSF4, F3, MYMK, CNGB3, CD63, DDN, IGF1, VCPIP1, CD48, GRAMD2B, SH3PXD2B, EIF6, ZC3H12A, SERPINC1, PSMB10, FST, MXD1, HCRTR1, GFI1, ASAP3, MBP, C2, DNAJB1, AXL, AP3M2, CCR2, SKOR1, LRRC25, PSME1, SLC15A3, NNMT, SCIN, FKBP1B, GPNMB, JPT2, BRIP1, ERGIC1, FSCN1, BEAN1, CHEK1, PHGR1, RNF34, SMAD3, FFAR4, CALHM6, E2F3, PARP10, TIFA, IL18RAP, FOSL2, DDX4, COL9A3, MASP1, PRMT3, NMRAL1, TIPE3, CLDN2, SDCBP2, TBX18, HSD17B7, PTGES, IL18BP, ADA, STX11, AFTPH, GRN, GLDC, SELP, CSF3R, PRSS22, OPTN, LEO1, TREM2, CLIP4, CASP3, TRIM21, EPSTI1, ASB4, HPCA, MFSD2A, TUFT1, CSN1S1, ISG20, SSC5D, CREG2, ROBO3, MAP3K8, ACSF2, TGM1, PRG2, APOD, FASLG, EIF1AD, SYNJ1, SEMA6B, SLC7A11, PTGER4, TNFAIP6, ST3GAL1, TARM1, NUDT5, PTCHD3, BCL2L11, CSF2RB, ARG1, BTBD17, CYSRT1, LPL, CFAP53, LCN2, ECRG4, TSC22D3, HERC6, PI15, SGCB, RGS1, ZNFX1, SERTAD1, SLC67A2, TLR3, NOL12, SLAMF8, F9, SYT10, SOAT2, CFLAR, APOH, TIMP1, SPAG16, RSAD2, SERPINE1, APOC2, MMP25, GMPPB, STRIP2, PKN3, MARCKSL1, PGF, MANF, NUPR1, SYT12, IL11, SEMA4C, MTFR2, FMNL2, SEC23B, CTSB, TSR1, DIO2, RPS6, B2M, SGK1, KCNT1, RNF149, SLC25A43, CERS6, DBF4, GNL3, POLD3, HSD17B12, AREG, GNS, CTRL, RHBDL3, IRF9, CACNA1S, S100A6, RASSF2, ELN, PIK3AP1, GPR31, CXCL10, SLC7A6, PNPT1, CD300A, PSMB9, RHOC, KLHDC8A, CREB3L3, SPON2, RNF135, COCH, C1QB, PLEC, FAM107A, ANXA1, SLC10A6, DDIAS, ARHGAP8, ANGPTL8, CSF1, EIF2S1, GPATCH4, TTPAL, RIGI, CD300LF, NCOA7, PSMA5, CDC45, F13A1, CYCS, COL2A1, SPEM2, CRTAM, SEMA7A, UCK2, RNF19B, TMEM213, ABCC8, TENT4A, CCN1, IL15RA, C9orf43, GNB4, ACP5, ADAM8, PARP3, LRRC59, SIGLEC1, BCL2L1, AFP, ANKRD1, RETNLB, TNFAIP3, C21orf91, SH2D5, FGR, RAB43, GPX2, OCSTAMP, HSPB7, ZC3HAV1, DNMT3L, BRINP1, ATF4, UBE2D3, NLRC5, SLAMF6, SPSB1, SLAMF7, FOSL1, GLRX, NMI, CARS1, HMOX1, SEMA4D, MGAT4A, LGALS3BP, ANGPTL4, CTSK, MAFK, SLX9, ALDH1B1, CLTB, RIN1, CXCR2, TGFBI, JAK2, ORC1, SDF2L1, TSKU, TREM1, HAS1, RND3, TSPO, RASL10B, PTGS2, CAPZA2, TRIM29, DHX58, HCRT, FBXO39, CGAS, TLR6, TNFRSF14, KLHL25, ALPL, CCL20, HK3, CDKL3, CYP1B1, C3, MREG, FOSB, GPM6B, SGMS2, FEN1, SLC6A17, ASB11, PARP9, PPA1, IFI35, PRG4, SPIC, GGCT, C1QTNF1, NTRK1, PBDC1, GPR84, SRXN1, CACNA1H, MBD1, WT1, SLA, FYRD1, EDEM1, NKTR, MARCHF1, RNF31, INPP1, SELE, GADD45B, NUDCD1, TNFSF14, IP6K3, MAFB, LGALS8, IL4R, NCAPG2, MMP8, GPR35, TMCO4, PPY
Column: mmc15.xlsx-DEGs-GSE68820_https_pubmed_ncbi_nlm_nih_gov_26015500_SARS-CoV_infected_TLR3-_-_Mice_MA15_Virus_2_dpi_5_samples_TLR3-_-_Mice_Mock_4_samples_1188_upregulated_1359_downregulated

Genes (1350): CBX8, FAM162B, SLC25A23, PPP1R16B, SLC5A1, SRPX2, SLC49A4, PPM1L, GLT8D2, CCDC92, DNAH6, TMEM220, KCNIP4, DCHS1, GTF2I, APLN, HSF4, WFDC3, HDAC8, RSPO2, GDF10, PNMA1, TPCN1, ANGPTL6, CDC42BPG, CDC14B, TSPAN7, TMEM50B, ME2, CRACD, SAP25, PRPS2, CXCL12, PYROXD2, CFAP65, NRN1, SMO, BMP6, PCDH12, CHAD, THRA, RHEBL1, CENPV, MAGIX, CLEC4G, TMPRSS13, MVB12B, RNASE1, HSD17B8, DPP6, APLNR, PTPN4, INVS, CHPT1, TMEM200A, MTX3, ESM1, PEX6, ADRB1, TMEM14A, TMED6, HUNK, DIXDC1, IQSEC1, PYGO1, DELE1, CDC25B, ADGRE5, NIPA1, PAIP2, TEF, FZD3, INMT, HEPACAM2, SLIT2, LGALS12, MORN2, MPPED2, TMEM150C, TMEM245, RBP1, SOX17, ANG, HLA-DOB, TCP11L2, GFRA2, PNCK, HCN1, SPAG4, CACNA1G, CSAD, IVD, CR2, MAPK3, NPNT, MYH14, CTSF, SLC16A2, SYNM, TTN, MEF2C, TSPAN13, FAIM2, MTSS2, KIAA1217, CBX6, CHI3L1, ACVRL1, GREM2, THBD, SEMA3C, TSNAXIP1, CEP97, BTBD3, REEP6, GPC6, MYO6, GSTT1, ANP32A, CIT, NAP1L3, ATRN, TMEM25, NPB, ZFR2, FABP1, KCNQ1, MAOB, VANGL2, PLEKHB1, ABCB9, ARHGEF25, FAM178B, NREP, BMX, BACH2, MAP1LC3A, NOTCH3, SEC16B, OIT3, C1orf21, ATP2A3, USHBP1, IFT80, TRAPPC9, ELAPOR1, CCDC88C, ERO1B, SPNS2, SLC4A5, RASGRP3, RGS3, PALMD, ITK, RPRM, SLC18B1, ADGRL1, PRSS53, ARAP3, RGS7BP, APBB1, MAPRE2, PDLIM3, RIIAD1, PON1, PTPRB, CPD, FREM2, CFAP70, RAPGEFL1, FAM171A2, SSPN, MAMDC2, LPAR3, EDNRB, ZCWPW1, ALX4, NARF, C20orf173, DNAH5, SHH, MEGF6, ELF5, THRB, FBXL7, MMP11, DHRS7C, SRCIN1, AK7, GALM, APH1B, CCDC85B, PAMR1, NDP, SF1, VKORC1, MYO5C, FOXF2, CA8, VAT1, SPEF1, NNT, SLC35F3, TMIE, GZMM, KDR, GDF1, CEP70, BEX1, SOX18, PRICKLE1, PER3, SCN5A, HLF, CUX2, SNPH, CD36, SYP, TMEFF2, ACE2, TXNRD3, MTCL1, CIB2, ANAPC13, PRSS8, KLHDC8B, GAS1, RTN1, PTPRG, FBXO21, TRUB1, PDZK1IP1, SOX11, RDM1, PTGR1, FAM222A, PHEX, SORT1, TMEM106C, PCP4L1, DDO, ZFAND1, ABTB1, PAM, TPPP, SLC22A17, CABCOCO1, SH3D19, SLC6A15, TMEM191C, ATPSCKMT, ZNRF3, PKN3, PPP1R9A, SLC24A3, POGLUT3, POLR3G, C1QTNF7, FZD2, TEX15, SGIP1, PHACTR2, CPN1, HNRNPH3, NKD2, FNDC5, SDC2, KCTD8, SORD, SH3GL2, ABCC3, MLC1, CHST7, WNT3A, SLC5A12, TBXA2R, PLXDC2, METTL27, SIX4, TMEM109, ADAM28, C5, RIDA, DYNC1LI2, BPHL, MAP2K6, FAM13A, PDZD2, COLGALT2, CPED1, PINK1, PTPRM, CALML3, DHTKD1, SGPP2, KCNA6, NFIA, PCLO, FAM193B, CYP26B1, SESTD1, CFAP61, SEMA3E, PLCXD3, ENPEP, IGF1R, CDK19, TSPAN18, PRR5L, MEGF8, HPN, SLC34A2, C1QTNF3, SMAD6, FAM181B, NEDD4, MINAR2, FBXO32, TM7SF2, TMEM38A, EVC, MACROD1, SETD7, SLC16A11, KIAA1958, SYTL2, NWD2, RNF207, NPR2, NPY1R, SH3BGR, RUNX1T1, EBF1, UCP3, LRAT, ADK, FBXL22, BPNT2, PIPOX, ADGRV1, RNF130, PHETA1, TMEFF1, TMCC3, P2RY1, NFIB, CMTM8, HMCN1, PYGM, TLE2, ZNF318, AQP1, LYRM9, PTPRD, RNF43, DRC11, PLCH2, AZGP1, HAUS1, KIAA0586, SERTAD4, ZDHHC1, MEGF10, ALMS1, SMYD3, PNLIPRP1, COL17A1, CMYA5, P2RX6, RASGEF1A, MME, GFRA1, LDLRAD4, FZD6, CYS1, LRRC74B, DDAH2, LYZL4, CX3CR1, KLF12, ANGPTL2, SLC1A2, TINAG, PLTP, SVIP, TBC1D30, MBLAC2, CAVIN2, TPRG1L, HHIP, KCNK7, PCDHAC2, CBX7, ATP6V1C2, PCDH17, PLAGL1, LIFR, PKD1, CA14, PKD2, CDR2L, ANKRD44, RAP1GAP, ACVR2B, PRXL2B, TFCP2L1, EGLN1, RBPJL, DEGS2, ZNF503, FHIT, KCNMB4, PCOLCE2, SLC13A4, SEPTIN12, CDKN2C, ST6GALNAC6, TSPAN15, BBOF1, PRKN, SMARCA2, RGS9, COL4A6, COL14A1, HOXA5, PCSK4, PAQR6, ZKSCAN4, SLC38A5, PIERCE2, CARD10, HLA-DMB, AOX1, WDR6, UNC5A, TAOK2, RCN3, MYCL, PLLP, AGO1, SNX22, GPT, ZMAT4, ZNF704, ITGAE, SNX12, MKS1, DDC, SYT7, ADAMTS10, HYKK, MYH10, CA11, YPEL4, NRP1, SPTB, CYB5A, LAMB2, EFNB2, THSD1, ROS1, ENTPD8, ACKR4, DAW1, TEK, BEST3, MRC2, MATCAP1, C9orf152, WNT2, ITGB5, NHLRC2, ARVCF, PPA2, PPP2R2C, HACL1, PIEZO2, TGM4, GFRA4, SPTBN1, ACRBP, SLC25A27, TMEM178A, GNG7, ENPP2, TNN, THRSP, TMTC2, KIF26B, ABCD2, ZC3HAV1L, KLHL21, CTDSPL, CPNE5, STXBP4, NUPR2, RASSF3, ASPM, CTTNBP2, CCDC28A, RAMP1, FZD7, SMS, FMO5, SYNGR1, VAPB, TEX11, NDST1, FBLN5, PDK2, TEAD2, ITPRID1, CCR6, MXI1, C14orf132, MIB2, ADGRF3, COL16A1, CD300LG, BCL11A, MMP16, MEX3B, ADI1, RAB44, IGDCC4, PODXL2, LRRC75B, KIFC2, CHCHD10, SFTPB, TLN2, UPK2, LRRN3, MCC, HIGD1B, SEPTIN3, FAM13C, COL27A1, ADAM23, MYCN, ZNF23, VPREB3, MYH7, DNASE2, NICN1, ANAPC11, FANCC, TENM4, ZNF354A, AKR7A2, ADGRG6, CRYAA, SLC12A6, IQCH, LTBP3, EGFLAM, KCNH2, ZMAT1, SAPCD1, CLDN10, IRF4, KRT23, RECK, TIE1, MPST, DBP, PTCH1, SYN3, CAPRIN2, KLHL13, DIPK1B, AASS, RAB6B, SPMIP8, TSPAN17, EFEMP1, AMZ1, SPECC1L, DGKG, PLEKHH2, FCER2, WFIKKN2, NDRG2, ARHGEF15, LEPR, CAND2, DTX1, AKTIP, PLXNB1, EMCN, C1QTNF2, GPRASP2, ABCC9, SH3RF3, ZNF148, MGAT3, TBC1D4, SOX7, SLC26A11, DYNC2H1, CYP39A1, ZNF692, FZD10, CYP2F1, BFSP2, SNX25, NCALD, IGFLR1, WNT10B, DMD, PSTK, LTBP2, NME3, BLK, TXNDC16, PREX2, PAG1, FMO2, EPHB6, NRBP2, LRRC17, LRRN2, CNNM3, TMEM150B, CPM, LIMCH1, MAPK8IP3, JMY, ARK2C, FAM174B, PPP1R14C, MYORG, ZNF532, ETV1, MAPT, SSR1, LPCAT1, WSCD1, SYT17, CAND1, MS4A1, GNG8, CREBL2, TNXB, ENDOV, DCDC2, IDS, ZZZ3, ADAMTSL5, PRRC2B, FMO3, MIA, DUSP26, FAM171A1, FIGN, KIT, HDAC5, DCXR, NDNF, CROCC, PLA2G1B, FHL1, PFKM, TTYH3, TBX6, TMEM35A, GDPD3, RBP7, MTUS1, TRIM7, GRHPR, WSCD2, ANTXR1, RAVER2, HYDIN, RNF186, STMN1, PLCD4, PRDM8, LGI3, LDHB, PLSCR4, AGO4, SYNE2, SLC48A1, FASN, FBXL20, ZDHHC3, ZDHHC2, ADAMTS7, DNAJC28, CHST8, HOXA7, SAMD12, ALAS1, PDE8B, GGT1, C10orf53, RNASE4, COLEC10, SLC4A3, YPEL3, FGFR2, ADCY2, PHF24, HTRA3, SEPTIN4, CALCOCO1, LRP6, TEKTIP1, DYNLRB2, CIART, SPTSSA, SLC17A5, IZUMO4, DEPTOR, ESRRG, PRDM6, HES2, KLK8, CSDC2, ABCA2, MAN2A2, IDH2, NTN4, AK3, GLP1R, HMGCS2, SLC30A9, CST8, PRKCZ, SNED1, H2AZ2, GAP43, MMAA, TSHB, MID1IP1, PTPN3, APPL2, EVA1B, NR2F2, IL12A, BNIPL, NCKAP5L, TMEM94, LBH, EPHA1, SEC14L3, PTP4A3, SLC60A1, SLC23A1, TMEM64, CHP2, BNIP3L, SOAT1, DRC10, ACOXL, RIMKLB, GCHFR, SMAD9, KCNS3, MBTPS1, VGLL4, TMEM106B, GPRIN3, SMIM23, GALNT17, KCNK2, DOCK6, MTURN, SLC24A2, GASK1A, RPRML, GPSM1, SLX1A, GGCX, OMD, TCEANC2, AP1M2, SLCO4C1, ST8SIA4, MOGAT1, FAM20A, BACE2, DPP8, MYOM3, PTGFR, SACS, DMAC2L, ALDH3A1, GJA4, UBE2E3, ARHGEF17, ETS1, SSTR4, STUM, NEO1, ADARB1, CDC25C, VIPR2, BCAN, NR3C2, CUL9, GNG13, EXOC3L1, ZMYND10, STRBP, CDH4, TRPV3, ARHGEF19, COQ8A, ZDHHC14, PLXNA3, KLHL24, MYLK, MMRN2, GPC3, CIBAR2, CHST3, RTKN2, PDK1, DRC12, DNAH10, CCDC146, RIPPLY3, SEMA4F, ZNF362, ACSS1, EMB, CLEC11A, KANK4, NETO1, ALDH5A1, WIF1, LPIN1, SPPL3, NR2F1, MGLL, ECHDC2, NOTUM, EDN3, ATOSA, KAZALD1, ECM2, CHRDL1, RADIL, PLVAP, ZBTB4, NBEAL1, NGEF, NOXA1, PANK1, TAFA1, TMEM163, DNER, FAM78A, KBTBD13, PDE5A, ROBO2, LYPD6, PROSER3, PLEKHD1, GULP1, FAT3, ADAM33, RALGPS2, FBXO31, ESR2, PIGZ, SHISA2, ABCA9, EPDR1, SLC44A3, METTL24, CNTN1, ZBTB20, HIP1, MORN3, SESN3, SKIDA1, ANKRD63, MPV17L, AGPAT5, LOC728392, IGSF10, MLXIPL, LY6G6D, PLK5, PABPC4L, KMT5C, PXDN, ALOX5, RAPSN, AOC3, DNAH8, ST6GALNAC2, CARMIL3, ZBTB44, STOX2, CD22, PISD, OGN, SP5, SLC15A1, AKAP8L, ALDH4A1, SPINK4, MARVELD1, PCMTD2, NUP210, OCIAD2, LONRF1, CLEC9A, MCCC2, PNKD, RGMA, ZNF395, TRPT1, TCIM, RGS11, HNRNPUL1, LAMA3, MEOX2, ENPP6, THBS3, VWA1, NKAIN1, BDH2, REPS2, SLC7A10, FGGY, ROBO1, TSPAN12, CYP1A1, SIPA1L1, CTHRC1, MEIG1, TCF21, KIF26A, SCN3B, CLEC3B, SLC9A2, KCNN2, PPP2R2B, TCEAL1, SAMM50, G0S2, SEMA6A, RTN2, HDAC11, ARHGEF9, AMHR2, CCL21, TPPP3, YPEL1, WBP1, CD19, MFAP3L, TEKT2, FGFR4, TSPAN2, SLC25A10, CLMN, CHST1, FXYD1, LRP2, PLCE1, LTBP4, PLEKHA5, NCKAP5, LRP4, PRELP, OGT, DIPK2B, UGGT2, ACYP1, GSTK1, UBE2H, ELAVL2, P3H3, PCCB, SCUBE1, SCN7A, CHST2, LINGO1, PIK3R3, CD79A, HACD3, STMN2, BCKDHA, LRRIQ3, HADH, PLXDC1, H2BC21, MYO1B, BMF, UPK3A, PTPRF, PDGFA, C1orf115, HPCAL4, NEU2, FHDC1, STC1, BCL7A, GXYLT2, TSPAN32, CD79B, OSBPL6, DYNLL2, BAHCC1, CTNND2, CRYL1, EPAS1, C16orf89, SIX5, ATP6V1B1, RGS2, EEF2K, IFT46, TMPRSS2, CLSTN1, IGFBP6, EIF4EBP2, IRS1, GPR137C, CDH16, NRCAM, PLCB1, QPCT, PTPRU, C12orf56, PTPDC1, ITGA8, CFAP20DC, PTPRS, PLEKHA6, JUP, IL17RD, ALDH2, PGM5, CRLF1, DYRK1B, WWP1, SBSPON, GLS2, NAP1L5, CBR1, SYNJ2, TCEA3, ULK1, GRP, RAB3A, H1-10, NUDT12, TOX3, MXRA7, EDIL3, EBF4, SACK1B, LTC4S, GRIK4, MATN4, APOC1, CFAP157, TSC2, STMP1, CNGB1, RORA, TACC2, BANK1, CYBRD1, LAMP3, VSTM2A, ZNF174, TRO, VEGFB, CYREN, HEBP2, BMP3, NT5DC2, CLEC14A, SFRP2, FAT4, KCNA5, ETV5, FBLN1, BEX4, GPR155, TMEM119, ACAP1, ANKRD50, CRACR2B, TRIL, HID1, AHR, ADCY9, HEY1, HELZ, VWF, PCSK6, CPB1, GLCCI1, C1orf56, SRMS, KIAA0825, TMEM100, ATP13A4, PRXL2C, USP13, SLC25A17, AARD, ELFN1, TMEM116, C4orf33, CCDC17, SGSH, GUCY1A1, MCEE, PLCB2, CELF2, ANK3, PROCA1, CBX2, HOXA2, IL17D, C1QTNF12, HSBP1L1, TP53BP2, EXTL1, MBOAT2, MOGAT2, TWSG1, FBXL16, NEGR1, ZNF251, LYPLAL1, CADM1, SCUBE2, MFAP4, RABGAP1L, DHRS3, CPA3, MICAL2, TMEM121B, DPP4, FABP5, MAP3K9, C17orf58, PIK3R2, CAMKK1, WFDC1, SRR, PRKAA2, PPP1R14A, RGS6, DLL4, EMID1, PGAP1, ESYT3, HSPG2, DZANK1, FUZ, FOXP1, CNFN, CCKAR, PTPN6, FGF1, MAGI2, GAL3ST4, GJB6, CALCRL, CDH22, B3GNT4, ENTREP1, COX6B2, SH3PXD2A, FNDC1, NFIC, POMGNT2, RSAD1, TFAP4, MECOM, EPOR, EPHX1, ADH1C, CFAP57, FN3K, RYR3, L3HYPDH, BHLHE41, CAT, RASGRF2, HIC1, SYN2, ABCA5, FCRLA, PLA2G4B, FRAT1, GPRASP1, MMGT1, LAMA2, FMO1, RND2, TBC1D16, FBXO30, IMPDH1, CLSTN2, NADK2, NR1D2, SERF1A, RCAN2, LRRC26, SORL1, RBP4, ATP2B2, CCDC163, CDKL1, ANTXR2, CAMK2A, ABI3BP, THNSL2, EML1, SLC45A4, FGF11, NEURL2, S100G, EFCC1, RMND5A, KCNA2, ARHGEF38, ZFP2, ABCA1, PDIA2, OLFML2A, CHD3, GRB7, MAGEE1, ALDH6A1, SLC25A36, FCGRT, SRPK3, GPR34, ST8SIA2, CELF5, SOX4, NUAK1, ABHD14B, ART4, NR1D1, PM20D1, ID4, FMNL3, SPATA6L, RO60, LMTK1, PGPEP1L, N4BP3, IQCC, ZNF354C, RPS6KL1, CYP27A1, APLP2, USP46, DZIP1, TNFRSF19, MID2, TCAP, RFTN2, FOXP2, RSPH14, RPL22, EFNA1, VSNL1, ZC2HC1C, MESP1, GAMT, KASH5, CAV1, RPL27A, C12orf57, MMP15, DIPK2A, NME4, COX7A2L, HLA-DOA, PNMA8B, HS2ST1, CXCR5, OAZ2, C9orf50, STARD9, TSPYL4, SALL2, TMEM132D, RTN4RL1, POR, PIR, LXN, MTSS1, EDARADD, SNAI2, EPB41L4B, ITIH2, PCBD1, MACF1, DGKB, CACNA2D3, GMPR, GSG1L, ATRNL1, DMPK, ATL1, SCGB1C1, FCMR, UTRN, CCL27, DPYSL2, REC8, RBM33, P4HTM, CLDN8, GPLD1, ASPA, CBFA2T3, GRIA1, ACSS3, SC5D, MUC20, CLIP3, WDR19, ITGA1, CCDC159, MOB3B, CACNA2D1, CERS4, PTPN13, VLDLR, RNF144A, ARL15, TRNP1, PRKG1, PDE4D, TMPRSS5, RELN, NUMA1, SGCE, PGM2L1, GNAO1, MFAP5
Column: mmc15.xlsx-DEGs-Unnamed_5

Genes (698): GPR35, APOL6, ANGPTL4, SOD2, GADD45G, JUNB, LYVE1, AHNAK, LGALS8, MAB21L3, KCNAB1, GPR84, CALHM6, PPA1, TCIRG1, ASPRV1, CXCL13, IL1RN, NFKB2, C1S, DDX4, LRG1, TGM1, CTPS1, IL13RA1, CREM, NAA25, C1orf116, MAD2L2, RGS16, C11orf96, C19orf12, HSPA1A, PSTPIP1, MMP14, FMNL2, TLR3, HIF3A, IRF5, TTC39C, IL11, PTGES, IL2RB, RNF19B, IFNB1, MRPS18B, CFB, NLGN2, HSPB7, ZC3H12A, XDH, KCNE4, TNFSF13B, IL15, IGF1, SLCO4A1, UBE2D3, MYOM1, FAM241A, MARCHF5, UBE2L6, SNX10, UBD, FAP, CCL5, MCOLN2, RBM3, CAMK2D, SLPI, SLC7A5, SMC1B, NINJ2, CXCL9, CD14, PPFIA3, TENT5A, PARP9, PNP, ACKR1, UBA7, PARP10, CREB5, LST1, SAMHD1, GPR65, TNFSF14, TOR1AIP2, TTPAL, C1QB, CYTH4, CRYBG1, ADAR, NLRP1, UPP1, ATF4, CD69, GADD45B, SLC25A22, UCK2, TRAFD1, SERPINB9, HMOX1, MANF, CD47, HK3, RIGI, CYP7B1, TRIM29, RNF135, IRF9, CDKN1A, ARG2, ADAP2, PSMA5, RIPK3, PARP12, ASAP3, RAB20, TLR6, IGF2BP2, ARRDC2, RELB, APOC2, ANKRD1, FYB1, RASGEF1B, SLC39A14, AIF1, FOSB, RHOU, UPK3BL2, CTSB, RUNDC3B, BST2, TRIM25, STARD5, NUAK2, LGALS3, CASP3, SHISA5, LITAF, MYMK, FKBP5, PER1, HK2, CLIP4, PRM1, RIOK3, STEAP1, CTRL, SPIC, VCAM1, GDF15, POU3F1, MUC4, GRAMD2B, KLF6, TUBA8, CD86, NLRC5, ACOD1, OASL, GDPD2, CYP1B1, TGFBI, AFP, FOSL1, ZCCHC2, ERICH3, TRIM21, CARHSP1, GCH1, NFIL3, OGFR, FGL2, ISG15, RTP4, CALCA, ARID5A, AREG, PPP1R14D, TAPBPL, SAT1, CITED4, TSPO, FABP7, ADM, MCAM, DAPP1, ZC3HAV1, INSL6, PDCD1, IL31RA, RHOB, IGSF6, TNFRSF12A, TNFAIP6, TNIP3, TLR2, SHC4, MAFK, SOCS1, PDGFRL, EVI2A, RAB32, SLC7A8, ZFP36, ZBP1, SYNJ1, BATF2, TNFRSF1B, IL1A, LGMN, GLIPR2, EGR2, MMP8, WARS1, SDCBP2, PLA1A, RASL10B, CRB3, CEBPD, CXCL10, CMPK2, CSTB, HBEGF, ITGA5, GNA13, GNL3, COA5, MSR1, SLC15A3, NKG7, PGF, TUBB6, MYRIP, HCRTR1, PNO1, DLL1, AMIGO3, TIFA, SERPINE1, ASCC3, PNPLA5, NOP58, GK, FCGR1A, DUSP8, CCL20, CH25H, DDX21, BIRC2, PLEC, ISG20, SERTAD1, ACP2, CXCR2, TAP2, DUSP28, NUS1, STING1, ORM1, TMEM106A, SLAMF9, P2RY14, GPR171, TNFAIP2, LRRC25, IRF1, TENT4A, LHFPL2, B4GALT5, PLK3, STX11, CCDC86, DIO3, SIK1, NMRAL1, HSH2D, FOS, MAFF, SAA4, PLAUR, ROR2, NUPR1, TACSTD2, BCL2L15, LGALS9, ALDH1A3, PDK4, FRMD5, CD72, SKOR1, SPTLC2, SBNO2, PLAT, NOCT, PDSS1, SLC6A14, PARP11, EPPK1, AXL, RHOC, SMOX, RSAD2, TDRD7, CLDN2, PTPRO, DNASE1L3, AMBP, TLR1, MGAT4A, FAM3B, GPNMB, NFKBIE, RALGPS1, FPR2, PTPN14, IKZF4, FFAR4, RASD1, ENPP4, FASLG, CLEC4E, TIMP4, INPP1, BTBD17, PCGF5, RHCG, MYD88, RPF2, IFI35, APOH, DCP2, MAP3K6, BST1, TOR3A, TASL, PTX3, CLEC4D, SPRYD7, TMEM171, P2RY13, ADGRB1, SLC23A3, B2M, ALPL, MX1, TREX1, IL7R, RND1, FAM107A, CD300LF, IRF7, MMP19, MBD1, PLIN2, ATP10A, EIF2AK2, HTR7, DHX58, LAG3, NUP43, SLC37A2, USP25, PTAFR, HCK, ARRDC4, IKBKE, RUNX1, MCM10, AMPD3, BID, C3AR1, TMEM213, SPPL2A, CSF3, HAP1, GFPT2, SLC25A25, TUFT1, TRIM16, IFIT2, GPR162, FST, F13A1, IL20RB, MITD1, GDA, DIO2, KLK1, CD274, PNPT1, NOC4L, QSOX1, CHL1, ADAM8, CRISPLD2, CFLAR, XAF1, LRRC59, CCN2, CNGB3, STEAP2, AOAH, RIPK1, DUSP2, DCK, RNF149, PIM3, MT2A, IL12RB1, PTGIR, TNFRSF9, NCF4, NMI, STAT2, LCN2, GMPPB, MXD1, JPT2, AREL1, LAP3, PLEKHA4, PITPNM2, BAK1, HAVCR2, COL3A1, MORC3, SPHK1, FBP2, SLFN5, SLC11A1, S100A8, F10, SELP, TMEM37, BCL3, MS4A7, HAS2, ASB13, PTPN22, SLAMF8, GPR31, CGAS, TOR1AIP1, TAPBP, MARCKSL1, PSMB10, CRK, SEMA4C, LY86, SETDB2, TAP1, GNB4, LIPG, IL1B, SMPD3, H3-3B, KLRK1, IFI44L, IFI27L2, TGM2, PLA2G4C, LPXN, IL15RA, SUSD6, TRMT61A, MEFV, IL18BP, TIMELESS, MTFR2, CSRNP1, CALCR, ALDH1B1, SELE, FKBP1B, MAP3K8, GEM, AZI2, S100A14, TRIB1, CCRL2, CLIC4, EYA1, SDC3, MMP13, BDKRB1, FBXL5, OCSTAMP, SH2D5, SLC2A6, SOAT2, CD40, ENC1, SCT, TNF, SEMA4D, RND3, ADA, PSME2, HAS1, RETNLB, SP100, SPATS2L, THEMIS2, GZMA, HELZ2, TSC22D3, CST7, ADAMTS4, ASB4, PLAC8, PSAPL1, SSC5D, EPSTI1, IL10RA, SCIMP, CTSK, CYSRT1, CACNA1S, DPYSL5, PSMB8, SLAMF6, KRT8, PTGS2, TENT5B, CLDN4, NAA20, KYNU, C3, AIDA, SH3BP2, TRIM69, OSMR, SLC10A6, NFKBIA, TIMP1, HPSE, PRSS22, MVP, RMDN3, APOBEC1, TMEM128, ALOX5AP, COX18, CCNYL1, GZMB, CD84, PARP14, IL10, PSME1, RNF114, SGK1, HERC6, OAS3, STAT1, RNF148, SLAMF7, MS4A8, COCH, ARC, VMP1, LGALS3BP, SPI1, CCL2, SLC31A2, CMTR1, ZMYND15, HIF1A, ADAMTS9, RGCC, USP18, LOX, LTBP1, ABTB2, SIGLEC1, ST3GAL1, VAV1, FOSL2, WDFY1, ZNFX1, MAFB, IFIH1, ETV6, FCER1G, PLEKHS1, EPHA2, FSCN1, MAJIN, CHMP4B, PML, F3, GLRX, SFN, QPCTL, IDO1, MARCHF1, CXCL16, ASS1, RIN1, NAMPT, ZNF593, PIM1, FNDC7, RNF31, SAP30, SMPDL3B, LHX2, SFRP1, RASA4B, PDE2A, EFR3B, INO80C, GGCT, SLC16A6, HPX, TNFAIP3, IL6, UBE2L3, DCLRE1C, PSAT1, BATF, SGCB, DNMT3L, NRIP3, PLD4, CYCS, BASP1, PLA2G7, RBM43, KLHL25, TRIM6, SLC2A1, SEMA7A, NCOA7, PSMB9, EGR1, TRIM14, C1orf162, NT5C3A, GARIN4, TCF23, MISP, SLC6A12, FBXW10B, BEAN1, EIF2S2, ATF3, RGS1, HAT1, C1QC, SNX20, N4BP1, FYRD1, COQ10B, IL1R2, HMGA1, PLEKHO2, CA13, INHBA, ARHGAP8, AFTPH, C21orf91, GRN, GPATCH4, TNIP1, STK38L, MYC, DAXX, BCL2L1, C2, THBS1, CFAP53, IFNG, PTPN2, NOD2, MTHFR, JAML, MLKL, DDIT3, MTHFD2, TINAGL1, SAMD9L, VCAN, TMPRSS3, SOCS3, ANGPTL8, FPR1, IFRD1, SELL, EIF6, NRG1, CSF1, TMEM67, TLR7, APOD, CCL19
Column: mmc15.xlsx-DEGs-Conserved_Up_699_genes

Paper: PMC8020120 (part 6 of 7)
